Gene lists read by software from the paper's tables and supplementary files (Rummagene). Names were converted to human gene symbols, whatever the organism studied; row order is not kept.

Genes (7): BAZ1B SMARCA5 BAZ1A RSF1 RBBP4 SMARCA1 BPTF
Column: 13046_2021_Article_2151.nxml--Gene
Caption: abnormal copy numbers and gene fusions in various tumor types (Tables 2, 3 and **4**)  ISWI subunits with abnormal gene fusions in malignanciesBAZ1ASMARCA5RSF121SMARCA1BPTFRBBP4BAZ1B

Paper: PMC8567610
